Paper: PMC3147003
Gene lists read by software from the paper's tables and supplementary files (Rummagene). Names were converted to human gene symbols, whatever the organism studied; row order is not kept.

Column: JT2011-391074.nxml--Gene
Caption: Primer3, biasing towards the 3′ end of the transcript and spanning an intron-exon junction (**Table 1**)  qRT-PCR primersHPRTBNip3SOD1SOD2MT-1MT-2MTF-1
Genes (6): HPRT1, MTF1, SOD1, ALG1, MT2A, SOD2
